Paper: PMC1852686
Source: Rummagene, which extracts columns of genes from supplementary tables. Genes are given as human symbols even where the study used another organism, and not in the table's order.

Column: ehp0115-000535.nxml--Gene_symbol
Caption: There were also additional genes associated with the tissue factor (TF)–clotting independent signaling pathway (**Table 4**)  Tissue factor clotting–independent mechanism associated genes from the list of differentially expressed unique genes (p < 0.01) (FDR = 0.05)MAFFJUNBFOSBPIK3R1NRF2EGR3NFKBIAMAFGEGR1
Genes (8): MAFF JUNB PIK3R1 NFKBIA FOSB EGR1 EGR3 MAFG
